Paper: PMC3352318
Gene lists read by software from the paper's tables and supplementary files (Rummagene). Names were converted to human gene symbols, whatever the organism studied; row order is not kept.

Column: v1.xml-Table_1-Protein
Genes (25): HNRNPR, FASN, EIF2S3, HSP90AA1, EPCAM, RAC1, SDHA, GCN1, LAP3, ACTB, NOP56, DDT, MDH2, CD59, NASP, RPL3, DDX39A, EEF2, KPNB1, ALDOC, XRCC5, HNRNPD, PKM, HSP90AB1, PARK7
